Gene lists read by software from the paper's tables and supplementary files (Rummagene). Names were converted to human gene symbols, whatever the organism studied; row order is not kept.

Genes (85): RIT2 IL5RA TMEM9B LCE3E REDIC1 FRMD6 FAM117A AQP9 CYP3A4 TTR TMEM60 BCL2L11 GALNTL6 P2RX5 MYOM1 ASB3 GPR63 SLA CTTNBP2NL TPCN1 PON2 KCNAB1 FANCM FER1L6 SLITRK6 HLA-A MED8 ALDH1L2 GSTM2 BTN2A1 CHRNB3 LNX2 MTNAP1 IFI27 FAM171A1 STK31 ICOS APOC2 C2orf66 ZNF140 ERN1 GZMA SIGLEC10 ST8SIA6 SLC11A2 PRG2 STAR MAK USP54 SOX5 CD1E OXNAD1 IKZF3 MRPL50 CGA DCAF4L1 CTHRC1 RIC3 NAGK CD3G ABHD6 SAMD3 FCRL1 PELI2 ADH6 LRRN1 GNLY SIPA1L1 ANKRD27 KIF21B IL4R ZNF2 SLCO1A2 OR52K2 GZMH SLC2A13 CX3CR1 LTBP1 ABCA9 KLF1 CBLB MAP6D1 ZBTB20 ACAD8 FCGR2A
Column: 41375_2023_1876_MOESM7_ESM.xlsx-Table1-87_genes_associated_with_promoter_demethylation_and_increased_expression_at_day_8_vs_day_0
Caption: correlation between induction and promoter CpG demethylation (with, however, limited overall fold changes, Fig. **5**)  Supplementary Table 5

Genes (10): CCDC60 KLHL18 CHRNA2 POTEH HDHD5 RREB1 GGTLC1 FREM2 LRRC37A3 N4BP2
Column: 41375_2023_1876_MOESM6_ESM.xlsx-Table1-Unnamed_11
Caption: to AML blasts, the demethylating activity of the treatment was much less marked: only **4**  Supplementary Table 4

Genes (181): CCDC60 ATP10A EBF3 WDR27 SMCO4 SDK1 MYLK ANKRD45 PBX1 DLL1 RIMBP2 ADGRD1 LMTK2 EGFR FILIP1 COL5A1 SMOC2 AGAP1 CD226 CUZD1 ANXA2 CTNNA2 WWOX TUB AGPAT4 TMEM132D MLIP EXOC4 CCDC74B TSPAN9 RASA3 FAT3 CDH13 JMJD1C RBM19 BDP1 STRIP2 STK24 PXDN TPO FGFR2 HDAC4 OCA2 RASGRF2 CLNK ARHGAP18 FAT1 CHST4 NRDE2 HDHD5 SHANK2 SYNE1 CARD18 SLC15A4 ACSL3 NGEF PCCA FCGBP USP43 NOL4 NAPB POTEM ISM1 TUBA3C ABT1 NFATC1 COL25A1 TIRAP PKD1 TNRC18 CARS2 FRMD1 EFNB2 GLI2 LPA PTPN14 ST3GAL6 VPS26B TAFA5 EIPR1 ERICH1 ANK2 DCTD TMEM132E AP5Z1 FAM90A7 AJAP1 C16orf90 HLX SMARCA2 SH3BP4 COLEC11 CLRN2 NTM AGBL1 TSNARE1 RADIL HERC2 OPCML ARHGEF10 LRP11 CHRNA2 TRPC7 PITRM1 GATA6 HSPA12A LRIG1 KLF6 MSR1 RGS6 GCFC2 DST GABBR1 KIAA1217 GGTLC1 CXADR DOK6 MGMT GLB1L3 LAMB3 EHMT1 CELF4 IMP4 DCAF10 TRAPPC9 MB21D2 FARP1 PHKG1 ALPK2 PXDC1 SPATA18 MCF2L SGMS1 ADCYAP1R1 IDO2 IGSF3 FREM2 NRXN1 GLB1L2 ELAC2 BLOC1S2 DIP2C CMC1 COPS9 SLIT3 FAM90A10 IGSF9B BAIAP2L1 MTHFD1L PTPRN2 PRKN BICC1 TMEM198 ZFP64 MON1B RETREG1 TFDP1 UGT2B15 OAZ3 ADCY2 NTRK3 AKAP7 DLG2 BTBD16 MYT1L FABP6 LRRC37A3 SORBS2 TGFB2 GTF2H4 VPS8 SLC9D1 TENT4A CAMTA1 PFKP TENM2 SLC12A7 ARHGAP44 PRR21 POTEH SNTG2
Column: 41375_2023_1876_MOESM4_ESM.xlsx-Table1-Unnamed_11
Caption: in blasts from all patients at day 8 compared to day 0 (p = 1.5**2**)  Supplementary Table 2

Paper: PMC10169639
